Paper: PMC2875234
Source: Rummagene, which extracts columns of genes from supplementary tables. Genes are given as human symbols even where the study used another organism, and not in the table's order.

Column: 1471-2148-10-116-S1.XLS-AdditionalFile1-Conservation_and_existence_of_paralogs_of_protein-coding_imprinted_genes
Caption: at least one of the two species in the Otago Catalogue of Imprinted Genes [**1**]  Additional file 1Conservation and existence of paralogs of protein-coding imprinted genes. This Excel spreadsheet gives information about the conservation of the human-mouse imprinted genes used in this study and their paralogs  Click here for file
Genes (58): ASB4 ASCL2 ATP10A BEGAIN CALCR CD81 CDKN1C COMMD1 COPG2 CPA4 DCN DIO3 DLK1 DLX5 GATM GNAS GRB10 HTR2A IGF2 IGF2R IMPACT INPP5F INS KCNK9 KCNQ1 KLF14 L3MBTL1 LRRTM1 MAGEL2 MEST MKRN3 NAP1L5 NDN NNAT OSBPL5 PEG10 PEG3 PHLDA2 PLAGL1 PON1 PPP1R9A RASGRF1 SGCE SLC22A2 SLC22A3 SLC38A4 SLC67A1 SNRPN TP73 TRPM5 TSPAN32 TSSC4 UBE3A USP29 WT1 ZIM2 ZIM3 ZNF264

Column: 1471-2148-10-116-S1.XLS-AdditionalFile1-Unnamed_6
Genes (33): ASB18 ASCL1 BGN CALCRL CD9 COPG1 CPA2 DIO2 GNAL GRB14 HECTD2 HTR2C KCNK3 KCNQ4 KLF16 L3MBTL4 LRRTM2 MKRN1 OSBPL8 PHLDA1 PLAGL2 PON2 PPP1R9B RASGRF2 SACM1L SGCA SLC22A1 SLC22A2 SLC38A2 SNRPB TP63 TRPM4 USP26
